Paper: PMC3413432
Source: Rummagene, which extracts columns of genes from supplementary tables. Genes are given as human symbols even where the study used another organism, and not in the table's order.

Column: mv-v18-2087.nxml--Markers
Caption: and CD105, suggesting that this cell population present stromal cell markers (Figure 1). In **Table 1**  Cellular markers of mesenchymal stromal cellsCytokeratinHLA-DRCD45VimentinCD29CD34CD39CD73CD105
Genes (5): CD34, ITGB1, ENTPD1, NT5E, PTPRC
